Gene lists read by software from the paper's tables and supplementary files (Rummagene). Names were converted to human gene symbols, whatever the organism studied; row order is not kept.

Genes (18): CCR1 CCR10 CCR2 CCR3 CCR4 CCR5 CCR6 CCR7 CCR8 CCR9 CX3CR1 CXCR1 CXCR2 CXCR3 CXCR4 CXCR5 GAPDH XCR1
Column: JHA2-6-e70131-s001.docx-0-Gene

Genes (6): CCR3 CCR7 CD68 CXCR3 CXCR4 CXCR5
Column: JHA2-6-e70131-s001.docx-1-Antigen

Paper: PMC12393056
